Source: Rummagene, which extracts columns of genes from supplementary tables. Genes are given as human symbols even where the study used another organism, and not in the table's order.

Genes (242): HSPG2, TMEM132E, GLT6D1, AKR1B1, CATSPERB, TFPI, HK2, MUC16, ABCD1, LIPF, MUC19, LGALS12, NOVA2, MED12, KCNK18, NDUFB5, ELMO2, CATSPERT, RBM26, RASSF9, SLC9A3, SORBS2, RDH8, CHRNB3, CCL14, ZNF350, CROCC, PAPPA, TP53, EIF3L, CNTN5, GLI1, CTNNB1, FAM47A, ARHGAP12, MUC12, TNFSF11, SLFN13, ZNF99, CEP57L1, CSPG4, SON, SMYD5, FBXO39, INTS2, ICE1, MARCO, CYP24A1, IRX4, NUP85, ZNRF3, BUD31, CEL, ENAM, OR4K13, ANKRD11, TRIM46, KLHL4, PHKB, JMJD1C, WDR72, HNF4A, SDHC, DMRTB1, LHX8, CACNA2D2, MYO9A, ZNF292, IQSEC3, KCNAB2, PRDM9, APOL2, AARS2, MVD, SLC43A1, NFIA, ASH1L, KRTAP1-3, TRPC6, ATP6V0A4, FBH1, GMIP, SHPRH, PEX5L, ZNF382, NLRP8, CDC73, SPRED2, ZNF783, ANO5, BRWD1, STAB2, GRM4, ITSN1, ZC3H11D, AJM1, NEK3, GABRP, CENPC, DEPDC7, MTARC1, RASGRP3, MAP3K7, GSE1, DMKN, CPS1, RBPJ, TG, CD207, ANKRD17, FZR1, FGD6, SFMBT1, AFF4, FOXN2, PEG3, ZNF536, NOS1, XRCC6, FLG, GPR180, CYBRD1, ZNF114, TMPRSS15, NOTCH3, SLITRK5, METTL21C, ARMCX4, UCN3, DCAF4L2, MED12L, BTNL8, MUC2, HECW2, KCNK16, TBX15, LRRC4C, DENND3, CACNA1E, STARD13, ZNF280D, SPG7, OR2M2, PIK3CB, IGSF9, OR5F1, PTPRT, PCNX1, CHCHD3, MAP3K14, CDH19, INF2, SZT2, TEX15, RIGI, KMT2C, BABAM2, MROH2B, NALCN, DEGS2, TAS1R3, ZSCAN30, TPRA1, OR2M4, PGAP4, DOCK3, RYR3, POT1, RB1CC1, TNC, ATM, RNF121, PXDNL, USH2A, GGN, LCN8, EYS, SPEG, DIAPH3, FLT1, ITGA4, LSP1, ZNF410, SEMA6A, IRF8, GRM8, TSEN54, TAOK1, INTU, PTPRK, ZNF804A, FCRL2, PUS7L, OR51V1, SHROOM3, PLB1, PELP1, KCNH6, OR4N4, METTL6, LRRC7, ATXN7L2, ABCC5, LRRC4, CDH6, BTBD1, PKHD1L1, AFAP1L1, SPOP, SNX25, IKZF1, HOXB3, POLR1B, OR2Z1, COL5A1, CORO6, TEX26, ANK1, UNC5A, SIPA1L2, PAK6, NCBP2, DLC1, CDC37, TTC36, FASN, CFAP46, UBA2, FAT4, BLTP1, TRMO, TRPC7, GML, DDI1, HELB, CCDC170, MACF1, CDC25A, IL18R1, NOX3, GRIK3, MKI67
Column: mmc2.xlsx-Suppl_Table_5-Unnamed_8
Caption: Supplementary tables

Genes (231): PEG3, IRF8, AKR1B1, DEGS2, SDHC, GRM4, ASH1L, OR5F1, GGN, AARS2, RNF121, ATP6V0A4, CROCC, GABRP, FBXO39, CYP24A1, NLRP8, CNTN5, MUC12, IKZF1, SORBS2, BUD31, ATXN7L2, FBH1, IQSEC3, EIF3L, MUC2, CEL, METTL6, RB1CC1, LRRC7, STAB2, FZR1, CATSPERT, ZNF783, INTS2, FLT1, CD207, SPEG, DMRTB1, SHROOM3, PAPPA, CDC37, BTBD1, SFMBT1, SON, KRTAP1-3, NALCN, NOVA2, FAM47A, DDI1, CACNA1E, STARD13, HOXB3, GRM8, NOX3, ANKRD17, PXDNL, DLC1, PGAP4, MKI67, SZT2, PHKB, TEX26, GPR180, CDC25A, TMPRSS15, FLG, ARMCX4, SEMA6A, DMKN, ZNF410, METTL21C, ARHGAP12, CHCHD3, DCAF4L2, PLB1, POT1, MED12L, OR2Z1, ABCD1, CSPG4, LHX8, MROH2B, SHPRH, HK2, SLC9A3, TBX15, ZNF536, POLR1B, IRX4, FOXN2, SIPA1L2, EYS, TSEN54, PTPRK, PKHD1L1, IL18R1, RASGRP3, PUS7L, SLFN13, DENND3, BRWD1, IGSF9, INF2, ZNF114, ELMO2, GLT6D1, TFPI, TAOK1, FCRL2, BLTP1, MED12, LRRC4, BTNL8, PRR5-ARHGAP8, KLHL4, ANK1, CEP57L1, UCN3, XRCC6, NOTCH3, CYBRD1, BABAM2, CDH6, HECW2, UNC5A, KCNK16, OR51V1, CDH19, TRPC6, SPRED2, MTARC1, SPG7, COL5A1, MUC16, GRIK3, GLI1, NCBP2, FASN, TEX15, MARCO, TNFSF11, NEK3, HNF4A, ANKRD11, USH2A, TRIM46, FGD6, DEPDC7, UBA2, SPOP, MYO9A, ZNRF3, AFAP1L1, TPRA1, ZC3H11D, PELP1, GMIP, ZNF292, RIGI, RBM26, ZNF350, SLC43A1, GSE1, CDC73, MAP3K14, OR2M4, RYR3, OR2M2, TNC, CTNNB1, LSP1, ZSCAN30, FAT4, ZNF804A, KCNK18, ENAM, ZNF280D, LRRC4C, SMYD5, PIK3CB, CCDC170, NFIA, ITGA4, CATSPERB, LGALS12, RBPJ, AJM1, OR4K13, TP53, KCNH6, JMJD1C, APOL2, PTPRT, SLITRK5, ITSN1, TAS1R3, CHRNB3, KMT2C, HSPG2, CACNA2D2, INTU, PEX5L, LIPF, TMEM132E, CORO6, RASSF9, DOCK3, ICE1, ANO5, ABCC5, TG, PCNX1, NOS1, GML, MAP3K7, CENPC, TRMO, OR4N4, CFAP46, CPS1, RDH8, TRPC7, SNX25, MVD, LCN8, HELB, NDUFB5, MUC19, TTC36
Column: mmc2.xlsx-Suppl_Table_5-Unnamed_9
Caption: Supplementary tables

Genes (57): ABCC5, SHROOM3, CEL, PTPRT, SLC9A3, PXDNL, SPEG, SHPRH, RYR3, MKI67, SPRED2, GMIP, ZNF292, NALCN, NOS1, AARS2, LRRC7, PKHD1L1, CNTN5, METTL6, FASN, MACF1, PCNX1, HELB, OR5F1, PAPPA, LSP1, PRDM9, CSPG4, MUC2, ZNF99, GRM8, EYS, CPS1, FAT4, USH2A, COL5A1, ATM, SLFN13, TNC, SLC43A1, IL18R1, PIK3CB, TP53, CHRNB3, DENND3, SPOP, ENAM, ATP6V0A4, FLG, MARCO, MUC16, TRPC7, ASH1L, DDI1, CACNA2D2, INTU
Column: mmc2.xlsx-Suppl_Table_5-Unnamed_40
Caption: Supplementary tables

Genes (98): SPEG, CSPG4, NEK3, ABCC5, JMJD1C, DOCK3, SPOP, CHRNB3, FBXO39, IRX4, FAM47A, FASN, SNX25, LRRC4C, ZNF99, MAP3K14, GLI1, CYP24A1, MUC16, TG, SLC9A3, CROCC, IGSF9, PCNX1, RYR3, CDC25A, MARCO, MUC2, GRM4, PAPPA, METTL6, CACNA1E, SLFN13, NUP85, ZNRF3, FAT4, AFF4, SHPRH, TRPC7, BRWD1, MED12L, STARD13, MED12, CACNA2D2, FOXN2, SORBS2, DLC1, GLT6D1, CDH6, ENAM, CATSPERB, FLG, PRDM9, PEX5L, SEMA6A, OR5F1, TNFSF11, TEX15, ZNF382, ANK1, MYO9A, GABRP, PELP1, USH2A, IKZF1, PEG3, GRIK3, HSPG2, BTNL8, CORO6, ANO5, BLTP1, HK2, DENND3, DCAF4L2, ANKRD11, COL5A1, PLB1, SON, PTPRT, STAB2, ATM, NOS1, POT1, FCRL2, SIPA1L2, TMPRSS15, TP53, ASH1L, SLITRK5, ITSN1, CDH19, MKI67, AARS2, ZNF292, HECW2, PKHD1L1, NOX3
Column: mmc2.xlsx-Suppl_Table_5-Unnamed_41
Caption: Supplementary tables

Genes (10): KMT2C, FLG, BABAM2, ATM, SPOP, CTNNB1, SNX25, APOL2, TP53, COL5A1
Column: mmc2.xlsx-Suppl_Table_5-Unnamed_43
Caption: Supplementary tables

Genes (784): LRP2, ARHGAP24, ZNF517, PRB2, MEGF9, ZNF718, TNFRSF13B, TOGARAM2, DUSP22, PLIN4, GRID2, CUX2, FSCN2, RSF1, KRTAP9-4, DACH1, LAPTM4B, DNAJC10, KMT2C, CTNNA3, KIR3DL3, GALNT13, CCBE1, DNAH7, EHMT1, FANK1, PTPRD, TDG, POU6F2, CDH18, UCHL5, PIEZO2, TJP3, REG3G, PSD3, SSUH2, ZNF385D, PAIP1, PALMD, PPP1R12B, APOB, PPFIA2, FAM228A, MLPH, ADCY2, DSCAM, KIF24, FAM117A, ASAP2, USO1, CERS6, EHD4, SPTA1, MYO9A, PCMTD1, UBE2E3, CCDC57, SENP8, COL4A2, MCC, NKAIN3, TBC1D32, C4orf50, PROC, ESRRG, PIK3C2A, WDR27, ZNF90, CCDC77, MEF2C, LOC107986837, EVC2, DRC11, ADGRE2, SLC6A18, APBA2, PCBP3, PTPRB, SLC4A8, SH3GL2, AUTS2, TENM2, EPHB1, CACNB2, CBX3, MTHFD2L, PDLIM3, CADPS, KDM4C, ESPN, LINGO1, AIMP1, LDB3, A4GALT, KCNE1, SPACA9, DAB1, F13A1, TRIM16, SLC15A5, DCDC2, SMYD3, COX7A2, B4GALNT3, RIMS1, PXDC1, RUNX1, ANKRD6, OTUD7A, CAMK1D, MCTP1, RUNDC3B, ANGEL2, GBP7, RFTN1, PTPRM, EMCN, ADAMTS6, SUGCT, CAMKK1, ANKRD10, LMLN, PAN3, RGS20, CNTNAP3, CACNA1C, PCYOX1, KIN, PLOD2, STK3, GIP, EXOC2, FSIP2, DMAC2, NLRP1, UGT2B10, FGF13, CYP11B1, SLC39A8, SCHIP1, POLA1, ADARB1, FAM120B, NANOG, AGPS, GSR, ANKRD30BL, STARD13, CCR3, TMEM255B, CHD1, PTH2R, SLC44A5, CPD, ANKS1B, ANKRD36B, TYR, EYS, CDYL, HDAC4, ASAH2B, SPTBN1, FOXN2, CPNE4, APCDD1, PDGFRA, TMEM181, EPHA10, TUSC3, CNTNAP2, ZNF676, TRIM67, ZNF521, SOX5, NLRP2, FXN, COL22A1, ANKRD30A, KCNH5, ZHX3, NINL, LONRF2, NOTCH2, ZNF277, SYN3, CDH4, TMEM18, CCDC91, ADGRL3, IPCEF1, RPL11, ASXL2, EPHA6, OR2L13, LCORL, AK3, LIMCH1, CAB39L, CHRM3, CTNND2, SRGAP3, ABLIM2, ADGRV1, CADM2, CELF2, LRMDA, AKAP6, CEP85L, SCAF11, KCNN2, PLXDC2, AKT3, SYT9, MBOAT1, CUX1, FGF12, ACP3, SLAIN1, KIAA1328, PAM, PTPRN2, GALNT9, RBP4, MUC19, SERPINI1, DTD1, RALYL, UFL1, CDC27, PRKCB, WBP1L, ST8SIA4, LGR5, TMEM163, CCSER2, CRTAP, DOCK7, PEX5, TMEM132D, DMD, ARHGAP32, HECW1, PCLO, RASGEF1B, PTDSS2, HSPA4L, TRIM33, ABCD2, GPC5, PRSS38, ATF7IP, ZDHHC14, IQGAP3, ABR, LYSMD4, UPK3B, CENPK, ZFPM2, PPP6R2, VPS53, FAM234A, UGGT2, TAMM41, SCFD2, PGCKA1, MARVELD2, ZNF620, JHY, MTERF3, RAP1A, CACNG4, PRRC1, DNAH5, TP63, ZP3, RGSL1, SGSM2, CAPN14, CD99, TUBB, KCNS3, SYT11, GRIA4, LEPR, TNRC6C, ADPRHL1, CCN4, ZNF516, BANK1, PXDNL, ERG, ACSL5, MINPP1, MYT1L, SLC9A9, GCNT1, SERAC1, CDH12, BAZ2A, TCOF1, DPP10, ZNF208, CACNG2, FAIM2, GLB1L3, TAX1BP1, DMXL2, SUN1, ADAMTSL1, MAMLD1, OXR1, RCN1, MICAL3, ST8SIA1, CCDC3, CYP3A43, SPOCK3, GABRG1, ARHGEF7, SORCS2, HTR1E, SCARB1, G3BP1, MT-ND2, RYR2, ITGB1BP1, LDB2, TAGLN3, GRM8, TOX2, PPARG, AGMO, GTPBP6, ANKRD36C, SLC38A9, LMNTD1, PCCA, MAP3K7, GFM1, NID1, PDE1A, CDK19, CDC34, DYNC2H1, CEP72, CLCNKB, YBEY, VSNL1, ATP11C, ADARB2, RNF144B, PYROXD2, ELK4, ODR4, NRK, COG5, GTF2E1, CNTN1, EPB41L5, DKK2, LINGO2, CCND3, FAM53A, KIF27, SNTG2, CCDC146, USP40, FBXO11, CPB1, CCDC169-SOHLH2, PRICKLE2, PTPRQ, CERS3, PTAFR, DPYSL3, AKR1C1, HACE1, GDAP1, SLC45A4, DIAPH3, PDE4D, DNAH9, LPIN1, HNMT, SYT1, TAFA5, CHST9, ACO2, LRP1B, LUZP4, CFAP77, CHN2, UBR4, G2E3, TBCA, SSC5D, RIT2, MRPL22, KLHL27, CCDC117, GFPT2, ERCC3, ZNF563, SMG1, AP3D1, ARL15, INPP5A, CHL1, SUMF1, GRIK3, TTC34, TRPM7, CTDP1, SNRPA1, ADGRL2, TP73, DOCK2, MOXD1, HKDC1, GATA4, B4GALNT2, MYOM2, NETO1, PDK1, BRSK2, RALGPS1, CNTNAP5, SNTG1, RGS7, CLASP1, NOD1, DENND4C, ANKRD36, MTBP, LRAT, ZNF678, RABGEF1, PIGP, CEMIP2, GABRB2, SLC35F1, EXOC4, CADPS2, POLR2M, GABRR1, CPQ, IYD, RAD21L1, CHD6, ABCC4, NOL4, SBNO2, TRIM5, CHLSN, TOX, GRK5, NDUFA10, EOGT, MED16, RAB6B, RNGTT, RELN, WASF2, GLYATL2, LRCH3, PAPPA, GRM7, PCDH15, SDK2, GALNT7, C8orf34, GGTA1, NCKAP5, NXN, PGGT1B, RSRC1, ANKRD30B, DENND1B, SYTL5, ENPEP, NRG1, HLA-C, EPB41L2, FOXJ3, MTAP, FANCA, TNFRSF10B, RPH3AL, DCC, TMTC1, PLCB4, SORCS3, ZNF888, F10, ZNF808, XKR4, GALR1, EPHA5, FSTL4, TPO, THOC3, STAU2, PDE4B, SEMA5A, SMOC2, ANO2, SLC45A3, TIAM2, NFIB, MYLK4, ADRA1B, ABCB11, MGAM, ATP2B2, TOLLIP, ALOX5, SZT2, PLSCR2, DACT2, PCDH9, SVIL, PTPN9, PRDM5, WDR20, INTS9, IFI16, AHCYL2, NEK7, CIMAP1D, ATG10, MT-CO1, NCEH1, TJP2, TMEM170B, ATMIN, NOS1AP, NT5C1B, FNDC1, DIS3L2, MFAP3L, DOCK3, CAMTA1, PDGFC, MUC3A, CSNK1G1, TDRD5, VGLL4, MACROD2, UNC79, ZNF717, NRG3, OPRM1, KRTAP2-1, BMPR1A, LIMS2, ACSL3, RPL22, HCN1, MIPOL1, PCCB, GUCY1A2, NLGN4X, COBLL1, ROBO1, LCMT1, DHRSX, PHF2, VTI1A, THADA, GRK7, IGSF11, ANKRD44, HLA-DRB5, LPAR1, DNAH8, PRKN, RPTOR, TMLHE, GARIN5B, TPD52L1, SLC9B1, APPBP2, PDZRN4, RPN2, GOLIM4, KIRREL1, PDE10A, DLGAP1, PLCB1, KCNK2, ATP9B, NFATC1, AFG1L, CFHR2, RIMBP2, CHSY1, RNLS, NRDC, VPS13B, UCK2, PADI4, TAF3, MID1, OPA1, FOCAD, EGLN1, INPP5E, ITPRID1, FRG1, CNBD2, SLC36A3, SGTA, PRKG1, P3H2, NSUN6, MAGI2, PANX1, MGST2, ANGPT1, MYO5B, GALNTL6, CRTAC1, DGKB, DHX32, EXD3, WDPCP, AXDND1, ARNT2, MRM1, ADGRB3, MRPL11, CRHR1, LNX1, ST7, TEAD1, ATP13A5, RARS2, SLC38A10, IMMP2L, TPH2, ARHGAP5, SLC8A1, BABAM2, HNRNPC, CSMD3, KIF17, DDR2, EEF1A2, PDE4DIP, EIF4E, CLEC6A, MMP26, CDK14, BORA, TTC6, HMGB1, ACVR1, ADAM12, ETS1, MICU3, PLA2R1, PIAS4, PRDM16, FKBP10, KNDC1, TAC3, P4HA1, ZBTB20, AKR1C8, PRKAG2, KIF3B, ASTE1, MINK1, TCERG1L, CCDC150, PMF1, CYP4A11, CCNT2, CD109, CERT1, ZNF37A, FAXDC2, BANP, HRH1, ATP11A, METAP1D, NUF2, DISP1, IFTAP, AFF1, SLCO1C1, NLGN1, TSPEAR, LAMA2, THSD7B, PRIM2, RFPL4A, PSMD1, PTPN14, GRIK2, LRP5, DTNA, CDKAL1, CLCN5, SGSM3, CWC27, VPS13D, PARD3, TARP, SVOPL, RGPD2, SHISA6, PRKX, ZNF185, ARHGAP42, CCDC148, SGCD, FAM20C, BACH2, HDHD5, PSMA8, NRIP1, LIPC, MBOAT7, PTPRF, CDH9, HIVEP1, LARP1B, HDLBP, COL9A1, NAV1, MTUS1, NEDD4L, LRBA, SEMA6D, ANXA8L1, THSD1, ZNF236, TENT2, SRBD1, NES, SORBS1, SLC25A18, CNIH4, FOXP1, PTCH1, TFB1M, AGPAT5, TPPP, FBXL13, SOX6, TYRO3, SLC14A2, CD36, VEPH1, HEATR6, NTM, CLDN12, CDH13, UGGT1, UXS1, STAT6, CNTN4, CCSER1, KCNIP4, AGBL4, MSR1, RAI14, CEP112, MAP7, FAM135B, SH3KBP1, EPSTI1, TARS2, NSMCE1, DAPK2, LMBRD1, CHMP1A, TCF25, LSAMP, MTUS2, TMPRSS15, MAD1L1, KCNIP1
Column: mmc2.xlsx-Suppl_Table_7-Unnamed_24
Caption: Supplementary tables

Genes (790): NCKAP5, SUN1, THSD7B, TBCA, CELF2, KCNN2, PDLIM3, KLF12, NLGN1, RNF144B, ZNF84, COMMD10, PDGFC, PRB4, PTPRF, XKR4, ZNF493, NELL2, PLSCR1, IYD, PTP4A1, CD109, ZNF676, PDE10A, MCC, CCDC150, P4HA2, FGF12, RIMBP2, RNF166, SLC18A1, ERC1, PCLO, CPA3, TP63, KIAA1328, FAF2, CTNNA3, GRM8, CCND3, SPATA17, HKDC1, DPP10, RYR2, BANP, LAMA2, LRMDA, CCDC138, CEP112, PARP11, AGBL4, SLC38A10, KCNS3, ZNF185, SLC39A8, CACNG2, BAGE3, ANK3, SH3GL2, HEATR6, MEF2C, MYCBP2, GRIA3, TSPEAR, AGPS, NSMCE1, ADGRL3, SEMA6D, DNAH8, SCARB1, MT-CO1, GABRG1, ADGRL2, PIEZO2, DTNA, EPB41L4A, ITGB1BP1, SHISA6, PANX1, CHURC1-FNTB, MTREX, DOCK7, KIF17, PPIP5K2, MRPL11, CAB39L, KLHL27, SOX6, PMF1, CPD, ACSL3, CDC34, CYP3A43, NSUN6, ANKRD36C, GBP4, AUTS2, MCTP1, ANGPT1, PDE4DIP, KIF27, TPPP, SNX24, LGR5, ERG, PLCB1, TRPM7, IQGAP3, GRM5, ITK, PIAS4, RAB6B, SPOCK3, GUCY1A2, MAMLD1, CROCC, CADPS2, MDGA2, EXOC4, TNFRSF10A, CCSER1, CLDN11, SLC25A18, HLA-DRB1, RPTOR, MRPL22, SLC14A2, LIMS2, POLA1, SEC14L3, NOS1AP, SETBP1, LRAT, PIBF1, YBEY, C8orf34, NEK7, CDH8, CCN4, TCF25, LRCH3, FKBP10, DLX3, MBOAT1, CDH12, RIT2, ITPRID1, RPH3AL, CNBD2, ARHGAP32, KCNE1, NANOGP8, PTPRT, ANKS1B, LOC107986837, DGKB, TMEM132C, ATAD1, COL19A1, DST, GALR1, PEX5, RTN4IP1, NUF2, UBE2E3, EPB41L2, CLEC9A, SGCD, HACE1, TCEANC2, ENPEP, FBXO11, CAMK4, MICAL3, F10, PTPRN2, CNTNAP2, NPEPPS, ARNT2, LRP2, ADAMTS6, CASR, TMEM132D, HECW1, RANBP1, TUSC3, GRIK3, DCC, KIF24, COX7A2, ETS1, RCN1, ABR, CHLSN, LONRF2, SLC45A4, SGTA, CHN2, CDK19, CCDC57, TPO, UGGT1, TMEM255B, WASF2, PRDM5, MFAP3, PPP1R12B, RGS20, LPAR1, AKAP19, SLC22A10, ZFPM2, RASGEF1B, TMEM18, MACROD2, SGSM3, NTM, NBPF3, CHRM3, MTERF3, SCAF11, MID1, ZNF678, HLA-B, SCHIP1, CTDP1, LCORL, ZNF385D, MINPP1, TARS2, ATMIN, FOCAD, COXFA4L2, GCNT1, SMOC2, PAPSS2, CD99, SYN3, CCDC148, LIPC, ANO2, FAM120B, PCCB, BANK1, FGF13, CWC27, RNLS, CES1, B4GALNT3, UGGT2, BORA, ADGRG7, TCF20, SLAIN1, FAM20C, ACP3, FAM135B, CPB1, USO1, CLCN5, NCEH1, OXR1, AGPAT5, DENND4C, GABRR1, CAMTA1, P3H2, EYS, SPTA1, AIM2, WDR72, CDH4, SKIL, THADA, ASTN2, ADGRE2, MTBP, CCDC3, FXN, DOCK3, MYO9A, SORCS3, DPY19L1, COL4A2, ATP2B2, NEDD4L, TAX1BP1, CEMIP2, MLPH, BRWD1, HBG2, RGSL1, LMLN, VSNL1, OTOP1, KNDC1, LINGO1, ZNF718, B3GALNT2, CUX1, SERAC1, RSF1, MINK1, COG5, DRC11, KIF20B, PARD3, ADARB1, ZNF236, FER, CADM2, INHBC, TJP2, PRIM2, ZDBF2, MYT1L, OPRM1, PDE4D, SNX25, DCTN2, NDST4, NRIP1, ETV1, SLC20A2, KCNMB4, CACNG4, KCNIP1, EXOC2, CDK5RAP2, PSIP1, ST7, METAP1D, SMYD3, TTC28, NFIB, KANSL1, TFB1M, ADPRHL1, SLC9A9, OR8G5, PDE1A, NRK, CDYL, DUSP22, TYR, OPA1, CERS3, TPD52L1, MAD1L1, CLDN12, OR2L13, SRBD1, EPSTI1, ARHGAP5, TMPRSS2, TOX, AKT3, TJP3, DAB1, SYT9, CNTNAP3, ZNF516, B4GALNT2, CDH9, TTC34, AHCYL2, TRIM5, PRDM2, FOXP1, ZNF717, GPC5, A4GALT, TMEM170B, CHL1, DKK2, MYLK4, ALOX5, MAP7, ZNF521, PSMD1, TYRO3, TIFA, TMTC4, FOXJ3, PGCKA1, RPN2, MYO5B, CLEC6A, MT-ND5, MMP26, SVOPL, DSCAM, CCDC6, RARS2, SOX5, CNTN5, ANKRD44, MT-ND2, NOL4, ZDHHC14, HIVEP1, LEPR, VEPH1, SYT11, CYP11B2, OTUD7A, ABCD2, PSD3, INPP5A, ATP11C, CCDC32, NRG1, PAN3, SLC4A8, ADGRB3, SHISAL1, CD74, RNGTT, PADI4, PDE4B, SENP8, ANKRD10, SNTG2, NAV1, GPHN, WDR20, PCDH15, ADGRV1, UPK3B, GRK7, FAM131C, PRSS38, SYTL5, C22orf42, ABCB11, ATP9B, MTUS2, ANTXRL, DNAH9, SLCO1C1, GRK5, LIMCH1, PCCA, PCBP3, SEC23B, HMGB1, CYP4A22, IFI16, RANBP2, DCDC2, CTNND2, MIPOL1, COBLL1, ABI3BP, HDAC4, CERS6, ANKRD30B, GRK3, GSR, RELN, EMCN, GSK3B, SUGCT, EVC2, PRB2, NKAIN2, LRIT1, ACSL5, TNRC6C, SBNO2, PDE11A, BRSK2, ACO2, ANKRD30BL, ANKRD36, FOXN2, DLGAP1, ELK4, AP3D1, STAU2, TEAD1, DMD, TPH2, KIF25, GARIN5B, SZT2, UCK2, PDZRN4, ADCY3, DACT2, FAM111B, ADARB2, ADAMTSL1, EPHA10, CHMP1A, SSC5D, SAMD3, CACNA1C, ZBTB35, CNTN1, TAFA2, LIPK, SLC15A5, CCDC117, KDM4C, PTH2R, ZBTB20, IPCEF1, GTPBP6, SAMD12, TDRD5, UBR5, KPNB1, ATG10, NRG3, CDK14, KRTAP5-7, TAFA5, SYT1, PLCB4, KCNK2, NID1, SPACA9, UFL1, TTC6, DNAJC10, CEP72, DTD1, INTS6, NLGN4X, FSTL4, EHMT1, SPTBN1, GOLGA8B, PUM2, PLEKHA5, MCTP2, SNTG1, ANXA8L1, ZDHHC20, PLEKHM2, CRTAC1, TPRG1, ESR1, FAM234A, CREB3L3, CYFIP2, ARHGAP24, LMCD1, MYOM2, SESN1, GRIK2, RABGEF1, KRTAP2-2, NINL, KCTD16, INTS9, MT-ND3, CADPS, JHY, CDH13, CPNE4, LMNTD1, CCDC91, SGSM2, TBC1D31, GPCPD1, ZNF888, CAMK1D, MYO1D, GALNT13, ABCC4, MAP3K7, EEF1A2, KIF3B, C4orf50, DIAPH3, PRKCB, PALMD, NFATC1, CHSY1, TCERG1L, KCNH5, TRDN, IFTAP, EPHA6, ARHGEF7, AFF1, PAPPA, DHRSX, PTPRB, GYG1, ANK2, RALYL, SLC8A1, TMPRSS15, UBXN11, BAG4, CEP85L, TMEM163, POLR2M, RIMS1, MOB2, CAAP1, MBP, TMEM181, DCHS2, PTPN9, CHCHD6, LRCH2, PRICKLE2, SNX3, CCBE1, GJD3, POFUT3, SLC6A18, GLB1L2, DENND1B, KCNIP4, PIK3C2A, DOCK2, DACH1, CUX2, MTHFD2L, IGF2BP3, SNRPA1, PTPRD, MAN1A1, LRP1B, DHX32, PTPRQ, VGLL4, SLC35F1, AGMO, PRKAG2, EIF4E, VPS53, EPHB1, ANKRD36B, PRDM16, CNIH4, UTS2B, CAMKK1, ZNF83, DYNC2H1, ASTE1, UBE3D, METTL24, F13A1, TENM1, INPP5E, DNAH5, KIR2DL5B, PRKX, DPYSL3, CACNB2, PPWD1, MZT1, PLA2R1, LCMT1, PTCH1, TCOF1, NLRP2, NBEA, GYPA, WBP1L, MARVELD2, PXDNL, CCDC77, CTBP2, TOX2, FANCA, NOD1, AK3, PTCHD4, MICU3, TOLLIP, EIF4E2, TIMM23, RUNX1, CHST9, CD96, TMEM132B, ADAM12, MGAM, CIMAP1D, STK3, DMXL2, TENT2, KIN, GGTA1, LYSMD4, ZHX3, ZNF563, MSN, PPARG, PPFIA2, BABAM2, NDRG1, LINGO2, EXD3, PPP6R2, RAD21L1, GLYATL1B, ACVR1, VTI1A, RAI14, TRIM69, BCL11B, PDZRN3, FBXL13, G2E3, NOX4, SLC30A2, LSAMP, GLI2, PLIN4, IMMP2L, AKR1C8, RGS7, METTL21A, ULBP3, WDFY1, TAF3, DNAH7, PLXDC2, PPP4R2, MOXD1, ROBO1, GDAP1, CERT1, SYNPR, ARHGAP42, CFAP77, CSNK1G1, THSD1, FSCN2, DAPK2, MUC19, HDLBP, RSRC1, CNTN4, SMG1, APCDD1, AKR1C2, FNDC1, GRID2, SUMF1, STARD13, ANKAR, SDK2, ASAP2, COL22A1, FAM53A, GRM7, GIP, SORBS1, AP3S1, PAM, VWA8, PTPRM, CBX3, ZNF112, CRTAP, TRIM67, SORCS2, TSC22D1, HDHD5, GFPT2, MEGF9, POU6F2, MBOAT7, RYBP, RAD51B, KRTAP9-9, GALNT9, PMS1, KRTAP4-7, EXOC6B, ATP11A, EPHA5, CDH18, UNC79, NLRP1, PCYT1B, CSMD3, GALNTL6, APPBP2, MED16, NXN
Column: mmc2.xlsx-Suppl_Table_7-Unnamed_26
Caption: Supplementary tables

Genes (498): B4GALNT2, PDE4DIP, PIAS4, TJP3, MTBP, CNTNAP3, LONRF2, HKDC1, SH3GL2, ZNF717, ZNF385D, SOX6, THADA, EPHA5, TPD52L1, FGF12, RPTOR, DENND4C, OR13C2, RELN, TPH2, BRSK2, TJP2, SYT9, TUSC3, METAP1D, CUX2, SDK2, TYRO3, ASAP2, ZDHHC14, ZHX3, EXOC4, KCNN2, STK3, PLCB1, OPA1, GRIK2, KNDC1, COL4A2, PALMD, CDK14, EMCN, CELF2, DAB1, GFPT2, DNAH7, FAM20C, FOXP1, CDC34, TYR, ADPRHL1, KCNIP4, CAMK1D, LRMDA, TEAD1, CBX3, MAMLD1, SNTG2, KCNS3, LINGO1, LRP1B, CPD, DUSP22, MOXD1, STAU2, DNAH9, PPFIA2, DCC, NFIB, SSC5D, SUMF1, ANGPT1, CHST9, CTNND2, PTPRD, ABCC4, HECW1, CCDC148, NFATC1, HDAC4, INPP5E, LAMA2, TPPP, SHISA6, GDAP1, ARHGAP5, CWC27, SCAF11, CCDC77, SLC8A1, LCMT1, LRP2, TOLLIP, TMEM170B, GSR, SGSM3, ANKRD44, CNBD2, PLXDC2, PARD3, FKBP10, EXOC2, MACROD2, CNTNAP2, NRG3, MID1, FOXJ3, FBXL13, AGMO, SLC5A7, YBEY, PSMD1, AUTS2, TRIM67, ETS1, FGF13, CCDC117, CDH12, GALR1, PAM, GALNT9, DHRSX, TDRD5, CCDC57, KCNH5, PAN3, WASF2, FSCN2, CEMIP2, NRG1, TOX, LUZP4, HACE1, EPSTI1, TCF25, ADGRL3, PPP1R12B, ATP11A, CHMP1A, RAI14, ANKRD30B, SPACA9, THSD1, HEATR6, GABRR1, ADGRB3, KIF24, MEF2C, RSF1, OPRM1, GABRG1, CLCN5, LYSMD4, C4orf50, SYT1, TOX2, WDR20, GPC5, RGS7, DHX32, TMEM255B, RSRC1, RUNX1, AKT3, VGLL4, CHLSN, RNF144B, ADAM12, SNTG1, TAFA5, PDE4D, EPHA6, PRSS38, CNTN1, MBOAT7, ANKRD10, DNAJC10, MICAL3, ACSL3, GRID2, UCK2, COL22A1, ADAMTSL1, NAV1, MTHFD2L, SZT2, DPP10, APCDD1, SUN1, CD99, GRM8, LSAMP, KCNE1, MYLK4, PRIM2, SOX5, LGR5, SLC4A8, RALYL, TP63, LRCH3, SYTL5, ZNF185, MED16, KCNK2, SPTA1, RAD21L1, NOL4, PDE1A, RIMS1, RGS20, MIPOL1, SGCD, OXR1, RPN2, TMEM163, MAP3K7, LIMCH1, CD109, NLRP2, CAMTA1, EVC2, STARD13, TRPM7, NES, HMGB1, DNAH5, DRC11, CCDC150, PRICKLE2, FAM53A, PTH2R, NEDD4L, FOCAD, COX7A2, PDZRN4, TAGLN3, APPBP2, ITPRID1, PRKX, POU6F2, OTUD7A, PRB2, BANP, RABGEF1, SLC9A9, BABAM2, GALNTL6, LOC107986837, FSTL4, MICU3, SGSM2, ACO2, MYO5B, CPNE4, CNTN4, DACH1, ADGRE2, CCSER1, RYR2, TMEM181, MAD1L1, CCDC91, DGKB, DACT2, NRK, BANK1, RNGTT, BCHE, WBP1L, CADPS2, CACNB2, AHCYL2, CHN2, MYOM2, SENP8, SLC6A18, CADPS, PCBP3, SERPINI1, IMMP2L, SRBD1, ACSL5, F13A1, FNDC1, FANCA, CSMD3, SGTA, MRPL22, JHY, MAP7, NTM, OR2L13, NRIP1, PPARG, ACVR1, TCOF1, EYS, NCKAP5, MEGF9, CRTAP, TMEM18, TNRC6C, PGCKA1, ROBO1, UGGT2, UNC79, DMXL2, DENND1B, EPHB1, SORCS2, CHRM3, DAPK2, PPP6R2, GIP, ANXA8L1, CTDP1, PLCB4, SMYD3, DSCAM, A4GALT, HLA-DRB5, NEK7, KIF27, MGAM, NLGN4X, PTPN9, GARIN5B, ANKRD30BL, TCERG1L, SERAC1, CSNK1G1, TMPRSS15, CACNG4, PDE10A, PTPRM, CDK19, ZNF718, NID1, MT-ND2, DOCK3, F10, GALNT13, MTUS2, SLC15A5, ST7, ALOX5, RPH3AL, TFB1M, DNAH8, ANO2, TTC6, SMOC2, CERS3, MARVELD2, CYP3A43, VPS53, ZBTB20, UBE2E3, ZNF521, TMTC1, NLRP1, ADGRV1, ADARB2, RASGEF1B, MCTP1, IPCEF1, TTC34, CAMKK1, DTD1, MYO9A, ZNF678, AGPS, ATP9B, TBCA, FXN, PRKAG2, PRDM5, DOCK7, MINPP1, POLA1, PTPRN2, ZNF888, SYT11, CCDC3, LRAT, EHMT1, TMEM132D, FAM120B, LMLN, FAM135B, CLDN12, CHL1, SPOCK3, TPO, PCCB, GUCY1A2, RIMBP2, IFTAP, POLR2M, NXN, TENT2, RCN1, GRM7, ABCB11, VTI1A, PLA2R1, SPTBN1, DLGAP1, ITGB1BP1, ARHGAP42, EPHA10, CCND3, ARHGEF7, NSMCE1, C8orf34, COG5, EXD3, CRTAC1, ARHGAP24, DKK2, ATMIN, PEX5, PTCH1, MT-CO1, ADAMTS6, CEP112, ADGRL2, PIEZO2, MRPL11, PLP1, MTERF3, AP3D1, DYNC2H1, KDM4C, SCARB1, KLHL27, SUGCT, PIK3C2A, DMD, SEMA6D, PADI4, ANTXRL, KRTAP9-7, ABR, TAF3, CERS6, CTNNA3, IQGAP3, SLCO1C1, LIPC, TARS2, GTPBP6, UGGT1, MLPH, MMP26, ABCD2, PTPRF, GRIK3, MCC, KIF17, LINGO2, CPB1, NOS1AP, CFAP77, ZNF516, KIF3B, ZFPM2, PTPRQ, PRKCB, KIAA1328, SMG1, CLEC6A, SLC14A2, ATG10, ENPEP, RARS2, AFF1, AGPAT5, THSD7B, CDH13, B4GALNT3, G2E3, TAX1BP1, XKR4, HDHD5, ATP11C, HDLBP, PDE4B, PDLIM3, CDH9, SVOPL, KIN, PRDM16, LEPR, P3H2, SLC25A18
Column: mmc2.xlsx-Suppl_Table_7-Unnamed_34
Caption: Supplementary tables

Genes (41): ZNRF3, SORBS2, GMIP, TEX15, LRRC7, KMT2C, PEG3, ANK1, NLRP8, OR51V1, DEPDC7, TP53, NOX3, TRPC6, OR4K13, TMEM132E, DOCK3, DCAF4L2, GLT6D1, CCL14, ZNF783, CDH19, CNTN5, FAT4, RDH8, RYR3, IRX4, PXDNL, CCDC170, PIK3CB, TG, ATP6V0A4, GRIK3, FLT1, SPOP, ENAM, FCRL2, GRM8, OR2M2, MED12, KRTAP1-3
Column: mmc2.xlsx-Suppl_Table_11-Supplementary_Table_11_CaP_somatic_SNVs_also_reported_in_TCGA_and_COSMIC
Caption: Supplementary tables

Paper: PMC4703707
